Paper: PMC11045220
Gene lists read by software from the paper's tables and supplementary files (Rummagene). Names were converted to human gene symbols, whatever the organism studied; row order is not kept.

Column: elife-90575-supp1.docx-14-Gene_Symbol
Genes (11): ACTB, CRX, GNAT1, IFT122, NR2E3, NRL, OTX2, PDE6B, RCVRN, RHO, SAG

Column: elife-90575-supp2.xlsx-DE_RC_vs_RM-ID
Genes (563): ABCA9, ABI3BP, ACOT1, ACOT11, ACOT2, ACTA2, ACTMAP, ACTN2, ACVRL1, ADAM33, ADAMTS12, ADAMTS4, ADAMTS6, ADAMTSL1, ADARB2, ADAT2, ADCY2, ADRA1A, ADRA1B, AGT, AGTR1, AHNAK2, AKR1C3, ALDH1A2, ALG3, ALPL, AMH, ANGPTL2, ANGPTL4, AP1S2, APCDD1L, APOLD1, AQP3, ARHGAP6, ARHGDIG, ARHGEF9, ARL17B, ARMCX4, ARSD, ASAH2, ASCL1, ATP8B3, B2M, B3GALNT1, B4GALNT3, BCAN, BCL11B, BCO2, BLACAT1, BLM, BMP8A, BOK, BPHL, C1QTNF3, C3, C4A, C4B, C4orf50, C7, CABP1, CABP4, CABP5, CABP7, CACNA1G, CACNA1I, CACNG2, CACNG4, CAMTA2, CAPN6, CAPS2, CCDC13, CCL2, CCN2, CD302, CD55, CD96, CD99, CDC20, CDH11, CDH12, CDH23, CDH3, CDH8, CFAP107, CFAP276, CFAP298-TCP10L, CFAP45, CFAP69, CHMP4C, CHRNA2, CHRNA4, CHST1, CHST2, CHST7, CIT, CITED2, CKM, CLDN19, CLIC5, CLTCL1, CLTRN, CLUL1, CMYA5, CNGB1, COL16A1, COL19A1, COL22A1, COL2A1, COL4A4, COL6A6, COL8A2, COL9A2, COL9A3, COMT, CPD, CPLANE2, CPLX3, CPNE4, CPS1, CRHR1, CRHR2, CRTAC1, CRYAB, CRYM, CRYZL2P-SEC16B, CSF1R, CSKMT, CTNNA2, CTPS2, CTSC, CTTNBP2, CTXND1, CYP26A1, DAB2, DCLK3, DCT, DDX11, DENND4B, DES, DIPK1C, DNAAF19, DOCK5, DPP6, DRD1, DSCAM, DUSP4, EDNRB, EFHB, EIF1AY, ELAVL2, ELF4, ELFN2, ELSPBP1, EMB, EMILIN1, ENPP2, EPHA4, EPHA5, EPHB6, ERBB4, F13A1, F8A2, FABP7, FAM184B, FAM216B, FAT3, FBLN2, FBN2, FEZF2, FGF1, FGF10, FGF9, FGL2, FHIT, FLRT1, FOXG1, FOXM1, FOXN4, FPGT, FRZB, FXYD6, GABRG3, GABRR3, GAD2, GAL, GAL3ST1, GALNT14, GAP43, GAREM2, GAS6, GASK1B, GATB, GEM, GJA1, GLT1D1, GNAT1, GNG3, GNG7, GNGT1, GPC3, GPHRB, GPNMB, GPR157, GPR176, GPR179, GPR61, GRIK1, GRIN2C, GRIN3A, GRIN3B, GRK1, GSAP, GSG1, GTSE1, H3C6, HAGHL, HCN1, HILPDA, HKDC1, HLA-A, HLA-C, HLA-DMA, HMGN5, HMOX1, HNMT, HOXB5, HOXB6, HOXB8, HPCA, HS3ST1, HS3ST2, HS3ST4, HS6ST3, HSPA1L, HSPB8, IAH1, IER3, IFI27, IFITM1, IGLON5, IGSF1, IGSF3, IL17B, IL1RAP, INSYN1, IQSEC1, IRAK4, IRF1, IRF5, IRF7, ISL1, ISM2, ITIH5, ITPKC, ITPR1, JAKMIP1, KCNA4, KCNIP4, KCNJ10, KCNJ3, KCNK10, KCNQ4, KDM5C, KIAA0040, KIAA1217, KIAA1755, KIF12, KIF20A, KIT, KLHDC8A, LAMB1, LAYN, LBHD1, LCN12, LDB3, LEFTY2, LEMD1, LFNG, LIMS2, LINGO3, LIX1, LOXL2, LRATD1, LRP2BP, LUZP2, MAGEL2, MAOA, MAP3K5, MAP4K1, MARCHF4, MBD4, MBNL3, MBP, MEI1, METTL1, MFRP, MGAT5B, MGST1, MICA, MINAR1, MKI67, MLC1, MMP2, MMP28, MN1, MPZL2, MRPL4, MSANTD3-TMEFF1, MT-ATP6, MT-ND2, MUC1, MYH15, MYH7, MYOC, MYOM2, NAPRT, NBPF1, NBPF15, NCAN, NECAB2, NEDD9, NETO1, NEU4, NEUROD2, NEUROG1, NFKBIZ, NID1, NLGN4Y, NOG, NOMO3, NOX4, NPIPA1, NPIPA5, NPIPA8, NPIPA9, NPIPB15, NRG2, NRSN1, NT5E, NTRK3, NTSR1, NXPH3, NYAP2, ONECUT3, OPN1SW, OPRK1, OR2L13, OR6B3, OTUD3, OTUD7A, PAPPA2, PAQR8, PAWR, PAX2, PCDH11X, PCDHA2, PCDHB16, PCDHGB4, PCDHGB7, PCSK2, PCYT1B, PDE6A, PDE6G, PDE8B, PEX11G, PFKFB2, PGBD5, PGGT1B, PHACTR1, PHF24, PIK3R1, PIR, PIWIL1, PLA2G4A, PLA2G5, PLCB1, PLCXD3, PLD5, PLEKHD1, PLP1, PLP2, PLPPR4, PLS3, PLSCR1, POLA2, PPFIBP2, PRDM13, PRKAR1B, PRKCB, PRKCH, PRL, PRPH, PRRG3, PRTFDC1, PTCHD1, PTGIS, PTP4A3, PTPRT, PUDP, PUS7L, PYROXD2, QPCT, RAB43, RABL3, RAP1GAP2, RARRES1, RASA4B, RBBP7, RBPMS, RDH12, RDH8, REC8, RELL1, RFLNB, RGPD8, RHO, RHOBTB1, RIMBP3B, RIMS1, RPH3A, RPS26, RPSA2, RRH, RTEL1, RTN4RL2, RUBCNL, RUNX1, RUNX1T1, S100A1, S100A11, SAG, SAMD15, SAMSN1, SCN1A, SCUBE3, SEMA3C, SEMA3D, SERPINA3, SERPINF1, SERPINI1, SEZ6L, SHISA5, SHISA6, SHROOM1, SLC15A2, SLC16A10, SLC18A3, SLC24A1, SLC25A43, SLC27A6, SLC29A4, SLC2A3, SLC32A1, SLC38A5, SLC39A5, SLC6A11, SLC8A3, SLIT2, SLITRK1, SLITRK3, SMIM36, SMIM40, SOCS2, SORCS3, SOWAHA, SOX10, SOX7, SOX8, SPARCL1, SPNS2, SPON1, SPON2, ST8SIA3, STS, STUM, STYXL2, SULF2, SYAP1, SYN3, SYT6, SYTL2, TAF12, TAGLN, TAGLN3, TC2N, TENM3, TENT5C, TF, TGFB1, TGFBR3, TGM2, THOC3, THY1, TIMP3, TKT, TMEM132C, TMEM196, TMEM255B, TNFRSF21, TNNI1, TNNT1, TNR, TNXB, TOX2, TOX3, TPBGL, TRDN, TRH, TRIL, TRPC7, TRPM1, TSC22D4, TSPAN10, TSPAN11, TTC12, TTC21A, TTC9, TTC9B, TTK, TTN, TUSC1, TVP23C, TXLNG, TXNRD2, TYR, TYRP1, TYW1B, U2AF1, UNC13D, UNC5D, UPP1, USP6, USP9Y, UTY, VEPH1, VGF, VIPR2, VN1R1, VSTM2A, VSTM2B, WAPL, WDR38, WIF1, XPO4, ZBTB16, ZBTB20, ZFP28, ZFY, ZMYND19, ZNF229, ZNF280D, ZNF283, ZNF35, ZNF439, ZNF471, ZNF552, ZNF568, ZNF593, ZNF667, ZNF714, ZNF816, ZPLD1, ZRSR2

Column: elife-90575-supp2.xlsx-DE_RM_vs_PR3-ID
Genes (1092): AAMDC, ABCA4, ABCA9, ABCB4, ABCB8, ABCC11, ABCC8, ABCG4, ABHD11, ABLIM2, ABLIM3, ABTB1, ACACB, ACAP1, ACAP3, ACBD4, ACCS, ACER2, ACKR1, ACOX3, ACP5, ACRBP, ACSF2, ADAM11, ADAM8, ADAMTS10, ADAMTS13, ADAMTS4, ADAMTSL1, ADAT2, ADCK1, ADRA2C, AGAP5, AGO3, AGT, AHR, AK2, AK7, AKAP14, ALDH1A2, ALG14, ALPL, AMPD2, AMT, ANGPTL2, ANK1, ANKLE1, ANKRD1, ANKRD10, ANKRD23, ANKRD24, ANKRD33, ANKRD37, ANKRD53, AP1G2, AP4M1, APAF1, APBB3, APOBEC3F, APOO, AQP3, AQP4, ARHGAP28, ARHGAP30, ARHGAP4, ARHGAP45, ARHGEF25, ARHGEF4, ARL15, ARL6, ARMC1, ARMC2, ARMC3, ARMC9, ARMCX4, ARMH1, ARPC4-TTLL3, ARR3, ARSA, ARSD, ASCL5, ASIC1, ASIC3, ASRGL1, ATG16L2, ATP6V0D2, ATP6V1B1, ATXN3, AURKA, B2M, B3GALNT2, B3GALT4, B3GALT9, B3GNT7, B4GALNT1, B9D2, BCAN, BCL11B, BCL2L2, BCL2L2-PABPN1, BLACAT1, BLTP3B, BMP2, BNIP3, BSPRY, BST2, BTBD19, BTN3A1, C11orf71, C14orf180, C14orf39, C14orf93, C1QTNF12, C1RL, C1orf74, C20orf141, C20orf203, C2orf72, C2orf92, C3, C3orf62, C5, C5AR1, C6orf132, C7orf33, C9orf72, CABP4, CABP5, CACNA1F, CACNA1G, CACNA1S, CACNA2D3, CACNB4, CACNG5, CACNG8, CALB2, CALN1, CAMK2A, CAPN3, CAPS, CARMIL3, CARNMT1, CC2D2A, CCDC102B, CCDC13, CCDC136, CCDC141, CCDC142, CCDC157, CCDC159, CCDC171, CCDC172, CCDC177, CCDC18, CCDC180, CCDC183, CCDC191, CCDC30, CCDC57, CCDC71L, CCDC89, CCDC9B, CCHCR1, CCN1, CCN3, CCNB1, CCNI2, CCNL2, CCS, CCT3, CD37, CD72, CDCA3, CDCA8, CDH13, CDHR1, CDK10, CDKN1C, CDNF, CEACAM19, CEMIP, CENPE, CENPO, CENPS, CENPU, CEP104, CEP112, CEP128, CES3, CES4A, CFAP119, CFAP263, CFAP43, CFAP44, CFAP46, CFAP47, CFAP53, CFAP54, CFAP65, CFAP70, CFAP77, CFAP99, CFB, CHAC2, CHKB, CHRM3, CHRM4, CHRNA2, CHRNA5, CITED2, CKAP2L, CKM, CLBA1, CLCN4, CLDN15, CLDN7, CLEC18B, CLEC4F, CMYA5, CNKSR1, CNTN6, CNTNAP3B, COL16A1, COL19A1, COL22A1, COL5A1, COLQ, COMTD1, COQ2, COQ5, CPLX2, CPLX4, CPNE9, CPT1B, CRACR2B, CREB3L4, CREBZF, CRLF1, CRLF3, CROT, CTR9, CTXND1, CUBN, CUL9, CYB561, CYB5R4, CYP2D7, CYP2E1, D2HGDH, DAAM1, DACT1, DAPK2, DCLK3, DCST1, DCT, DCUN1D3, DDI2, DDIT4, DDX25, DDX55, DECR2, DEF6, DEMA1, DEPDC5, DGAT2, DHDDS, DHDH, DIO3, DKK1, DLEC1, DLGAP5, DMGDH, DNA2, DNAAF1, DNAAF19, DNAH1, DNAH10, DNAH5, DNAH6, DNAH7, DNAH9, DNAI4, DNAJB14, DNHD1, DOC2A, DOCK10, DOCK11, DOCK5, DOK6, DOK7, DPYSL3, DRC10, DRC3, DSCAM, DSE, DUS4L, DUSP4, EBF4, ECD, ECHDC2, ECT2, EDIL3, EEPD1, EFCAB6, EGFL8, EGLN1, EHHADH, ELSPBP1, EME2, EMID1, EML3, EMSY, ENGASE, ENO3, ENO4, ENOSF1, EOGT, EPCIP, EPHA10, EPHB4, EPM2AIP1, EPOR, EPPK1, ERBB4, ERN1, ESAM, ETFBKMT, ETNK2, EVA1C, EVI5, EYA3, EYS, F2RL2, FAAH2, FAM120AOS, FAM135B, FAM156B, FAM174C, FAM227B, FAM81A, FAM86B1, FAN1, FANCA, FANCD2, FANCF, FAT3, FBF1, FBXO2, FBXO48, FCHSD1, FGD3, FGF14, FGFR4, FHDC1, FLVCR1, FOLH1, FOXD4, FOXN4, FRMD3, FRMPD3, FSCN2, FSTL3, FUT9, FUZ, GABBR1, GABPB2, GABRE, GALK1, GALNT13, GALNT9, GALT, GAPDH, GBE1, GCNT1, GDAP2, GDF10, GDPGP1, GEN1, GGT5, GIPR, GJC2, GJD3, GLB1L, GLCCI1, GLRX3, GLYATL1, GMNC, GNAI3, GNAT1, GNAT2, GNB5, GNGT2, GOLGA7B, GOLT1B, GP1BA, GPAT3, GPHRB, GPR135, GPR151, GPR61, GPRASP1, GPSM2, GRAMD1C, GRID2IP, GRIP1, GRIP2, GRM6, GRTP1, GSDMB, GSG1, GTF2H2, GTF2IRD2B, GTPBP2, GUCY2D, GVQW3, GYG1, H1-2, H2AC19, H2AC25, H2AC6, H2AJ, H2BC21, H2BC4, H2BC8, H4C12, HAPLN3, HAUS7, HCN2, HDAC10, HDAC8, HDDC3, HEATR3, HEG1, HELB, HELLS, HELZ, HEMK1, HEPACAM, HEXD, HHATL, HHIP, HHIPL1, HJURP, HK2, HLA-B, HLA-F, HMBS, HMGA2, HS3ST1, HSD17B8, HSPA1A, HSPA1L, HSPB6, HYDIN, IDUA, IFI27L2, IFI35, IFITM10, IFNLR1, IFT70A, IGFALS, IL10RB, IL17B, IL1RAP, ING3, INHBA, INO80B, INPP4B, INPP5D, INPP5K, IQANK1, IQCC, IQCN, IQSEC3, IRAG1, IRAG2, IRF6, ISL2, ITGA1, JMJD7-PLA2G4B, JPT1, JUN, KANK3, KASH5, KATNAL2, KBTBD3, KCNAB1, KCNB1, KCNB2, KCND1, KCNF1, KCNG4, KCNJ14, KCNJ3, KCNQ1, KCNQ3, KCNS2, KDM7A, KEL, KIAA0825, KIF15, KIF21A, KIFC1, KIFC2, KLF10, KLF7, KLHDC7A, KLHDC8A, KLHL1, KLHL17, KLHL41, KMT5B, KRABD2, KREMEN2, KRTAP5-1, L3HYPDH, L3MBTL1, LACTBL1, LAG3, LAMC3, LARP1B, LBH, LCN12, LDHD, LDLRAP1, LIMA1, LIMD1, LIN7C, LMO3, LNPK, LPAR4, LRGUK, LRIT2, LRIT3, LRRC10B, LRRC23, LRRC39, LRRC4, LRRC46, LRRC7, LRRC73, LRRC8E, LY75, LYRM2, LYRM9, MAGIX, MAMDC4, MAN1C1, MAN2C1, MAP2, MAP3K19, MAP3K7CL, MAP4K1, MAPK15, MARVELD3, MATK, MB21D2, MBOAT1, MC1R, MCF2, MCF2L2, MDP1, MECR, MEI1, METTL23, METTL25B, MFSD11, MGAT5B, MICAL1, MKRN3, MLC1, MLXIP, MME, MMP11, MMS22L, MORN1, MORN5, MPP4, MRI1, MRPL53, MSANTD3-TMEFF1, MSH2, MSH5, MST1, MSTO1, MSX1, MTAP, MTARC2, MTBP, MTERF2, MTHFD1L, MTHFR, MUC20, MVP, MXD3, MXRA5, MXRA8, MYBL1, MYH15, MYH3, MYH7, MYL1, MYL11, MYO15A, MYO15B, MYO16, MYO7A, MYOF, MYT1L, NABP1, NANOS1, NBEAL2, NCAPG, NDC80, NDUFB1, NDUFS1, NECAB1, NEIL1, NEK10, NEK2, NETO1, NEU3, NEURL1B, NEURL2, NHLRC4, NIPAL1, NKD1, NKPD1, NLRP2, NME1-NME2, NME5, NME9, NMRK1, NOTCH2NLC, NOXA1, NPAS1, NPEPL1, NPHP1, NPHS1, NPIPB15, NPIPB7, NPM2, NPPC, NR2E3, NR4A2, NR4A3, NRAP, NRBP2, NRSN1, NSUN7, NT5C, NT5E, NTN5, NTRK3, NUBPL, NUDT12, NUDT8, NUSAP1, NWD1, NXPH3, OC90, ODAD4, OR6B3, OTOG, OXLD1, P2RX6, P2RY2, PAAF1, PADI2, PAGR1, PAN2, PBK, PCDHA11, PCDHA12, PCDHA8, PCDHAC1, PCED1A, PCK2, PCYOX1L, PDE10A, PDE2A, PDE6A, PDE6G, PDK1, PDK3, PDLIM1, PDZD7, PEDS1-UBE2V1, PEX5L, PFKFB3, PGK1, PGP, PHF20L1, PHYHIP, PHYKPL, PIGP, PIH1D2, PIK3C3, PILRA, PILRB, PIMREG, PITPNM3, PJVK, PKIB, PKM, PKP2, PLA2G6, PLAAT1, PLAC9, PLAU, PLD2, PLD4, PLEKHD1, PLEKHG2, PLEKHG5, PLGRKT, PLK4, PLXNA3, PMFBP1, PNCK, PNKP, PNMA3, PNPLA7, POFUT4, POLR2A, POLR2F, POLR2J2, POU3F1, PPARA, PPARGC1B, PPEF2, PPFIBP2, PPM1M, PPM1N, PPOX, PPP1R35, PPP1R3E, PPP3CC, PPP4R4, PRCD, PRDM11, PRDM15, PRDM6, PRICKLE1, PROB1, PROCA1, PRORP, PRR15, PRR18, PRRG3, PRTG, PSKH2, PSMB8, PSPC1, PTCHD1, PTGR2, PTH2, PTH2R, PTK2B, PTPN3, PTPRN2, PTPRU, PTRHD1, PUS7L, PUSL1, PYCR3, PYROXD2, QSOX2, RAB20, RAB24, RAB26, RABEP2, RABEPK, RABL2A, RABL3, RACGAP1, RAD52, RADX, RALGPS1, RAMAC, RANBP17, RASA3, RASGEF1C, RASGRF1, RASGRP2, RASGRP3, RAX2, RBFOX3, RBM14, RBM20, RBP3, RBP4, RCBTB1, RECQL4, RECQL5, RELL2, REM2, RFX5, RGPD8, RGS11, RGS20, RGS5, RHBDF2, RHO, RHOB, RHOF, RIMBP3B, RIPPLY2, RNF112, RNF135, RNF207, RNF215, RNF227, ROBO2, ROBO3, ROGDI, ROM1, RP1, RPA3, RPL36A, RPP25, RPS6KL1, RRAD, RRM2, RSPH1, RTN4RL2, RWDD3, RXRG, SACK1D, SAG, SALL1, SAMD11, SAXO2, SAXO5, SCIN, SCN1A, SCN8A, SCNN1D, SCRN2, SEC14L5, SEC31B, SEMA3B, SEMA3C, SEMA3D, SETDB1, SFXN4, SGO2, SHCBP1, SHD, SHPK, SIPA1, SIRT4, SKAP2, SLC16A11, SLC17A5, SLC17A8, SLC24A1, SLC24A4, SLC25A11, SLC25A27, SLC26A2, SLC27A2, SLC29A2, SLC2A1, SLC2A3, SLC2A4, SLC2A6, SLC35A3, SLC35F2, SLC39A11, SLC39A5, SLC45A1, SLC4A8, SLC5A12, SLC68A1, SLC6A15, SLC6A17, SLC8A2, SLC9A3, SLCO4A1, SLIT1, SLITRK1, SMIM10L2B, SMIM30, SMIM40, SNAPC5, SNCG, SNX29, SNX32, SOCS4, SOSTDC1, SPACA6, SPAG4, SPAG8, SPATA31H1, SPDYE16, SPDYE18, SPINK4, SPRYD4, SPSB2, SPTBN5, SPTLC3, SRPK3, SRR, ST7L, ST8SIA6, STAT6, STK24, STK26, STMN1, STRADB, STRC, STXBP4, STXBP5L, SULT1A3, SUSD4, SYCE1L, SYN3, SYNC, SYNPO2L, SYT12, SYT13, SYT16, SYT2, TACR2, TAFA2, TAFA4, TAGLN, TANC2, TAP1, TAP2, TAPT1, TASOR, TBC1D31, TBC1D3H, TBC1D7, TDRD9, TEKTIP1, TEN1, TENM4, THBS3, THOC1, THSD7A, THUMPD2, TIGAR, TIGD4, TIGD6, TIMM23B, TIMMDC1, TJP3, TK1, TKFC, TKTL1, TLCD2, TLE6, TMCO6, TMEM102, TMEM132B, TMEM132C, TMEM141, TMEM164, TMEM187, TMEM196, TMEM220, TMEM232, TMEM234, TMEM255B, TMEM256, TMEM269, TMEM74, TNFSF4, TNNI3K, TNXB, TOGARAM2, TOMM40L, TOP2A, TOPBP1, TP53INP1, TP53TG5, TP73, TPCN1, TRAF1, TRAK1, TRAK2, TRDN, TRIB3, TRIM22, TRIM45, TRIM62, TRIM66, TRMT10B, TRNP1, TRPC7, TRPM1, TRPM6, TSNAXIP1, TSPAN13, TSPAN31, TSPAN9, TSSK6, TSTD1, TSTD3P, TTC39C, TTF1, TTK, TTLL3, TTN, TTR, TUBA4A, TUBB4B, TUBD1, TULP1, TVP23C, TVP23C-CDRT4, TXNRD1, TYMS, TYSND1, TYW1B, U2AF1L4, UBA7, UBAP1L, UBE2C, UCN, UCP2, UNC13D, UQCC2, USP13, USP4, USP6, VANGL1, VASH2, VGLL3, VTN, VXN, WDR1, WDR13, WDR31, WDR38, WDR5B, WDR90, WDR97, WWC1, XKR6, XTBD1, XYLB, YPEL1, YPEL4, YY2, ZBTB20, ZBTB42, ZC3H10, ZDHHC23, ZFP3, ZGRF1, ZIC4, ZMAT1, ZMYND19, ZNF114, ZNF121, ZNF135, ZNF19, ZNF221, ZNF311, ZNF383, ZNF396, ZNF429, ZNF439, ZNF454, ZNF471, ZNF491, ZNF501, ZNF514, ZNF555, ZNF558, ZNF582, ZNF583, ZNF585B, ZNF593OS, ZNF610, ZNF619, ZNF630, ZNF639, ZNF641, ZNF763, ZNF764, ZNF773, ZNF83, ZNF850, ZNF862, ZSCAN2, ZSCAN31, ZXDA
